Paper: PMC11336098 (part 4 of 7)
Gene lists read by software from the paper's tables and supplementary files (Rummagene). Names were converted to human gene symbols, whatever the organism studied; row order is not kept.

Column: 41598_2024_70235_MOESM1_ESM.pdf-431-GPR4
Genes (26): C19orf33, FCGR1A, GRIK5, GRWD1, GSK3A, GYPA, GYS1, HAUS5, HEATR6, HIPK4, HMCES, HNRNPL, HNRNPUL1, HSPB6, HSPBP1, IFNL1, IGLON5, INAFM1, IRF3, ISOC2, ITPKC, MTIF2, NFKBIB, NFKBID, PPP1R13L, RASGRP4

Column: 41598_2024_70235_MOESM1_ESM.pdf-432-IZUM2
Genes (28): CKM, JOSD2, KANSL3, KASH5, KCNC3, KCNJ14, KCNK6, KCTD15, KIZ, KLC3, KLK1, KLK11, KMT2B, KMT5C, LAIR1, LAMC3, LENG1, LENG8, LENG9, LGALS4, LGI4, LIG1, LILRA5, LILRB3, LILRB4, LIN7B, LIPE, PPFIA3

Column: 41598_2024_70235_MOESM1_ESM.pdf-433-LILRA6
Genes (24): LHB, LILRA6, LMTK3, LRFN3, LRP3, LRRC2, LRRTM1, LSM14A, LSR, LTBP4, LYPD3, MAG, MAP3K10, MAP4K1, MAPK9, MARK4, MAVS, MBOAT7, MED13L, MED25, MED29, MEGF8, MEPCE, NR1H3

Column: 41598_2024_70235_MOESM1_ESM.pdf-434-MICB
Genes (17): BCL3, MICB, MRGPRD, MSN, MYADM, MYH14, MYPOP, MZF1, NAPSA, NDUFA3, NECTIN2, NKG7, NKPD1, NLRP3, NOP53, NOSIP, SCN2A

Column: 41598_2024_70235_MOESM1_ESM.pdf-440-NUDT11
Genes (30): BCKDHA, IL4I1, NUDT11, NUDT19, NUMBL, NUP62, ODAD1, OPA3, OSCAR, OVOL3, PAF1, PAFAH1B3, PAK4, PALD1, PARP3, PCGF5, PDCD2L, PDCD5, PEG3, PEPD, PHF7, PHKB, PHLDB3, PIH1D1, PLAUR, PLD3, PLEKHF1, PLEKHG2, PSENEN, ZNF146

Column: 41598_2024_70235_MOESM1_ESM.pdf-441-PLD3
Genes (31): PLEKHA4, PLEKHF1, PNKP, PNMA1, PNMA8A, POLR2I, PPFIA3, PPP1R12C, PPP1R14A, PPP1R15A, PPP1R37, PPP5C, PPP6R1, PRKD2, PRMT1, PRPF31, PRR12, PRR19, PRX, PSENEN, PSMC4, PTPRH, PVR, QPCTL, RAB4B, RABL6, RAC1, RASIP1, RBM42, RCN3, RGS9BP

Column: 41598_2024_70235_MOESM1_ESM.pdf-442-RDH13
Genes (27): ARHGAP33, ARHGAP35, POLR1G, POLR2I, RELB, RGS11, RGS9BP, RHBDF2, RHPN2, RP2, RPL18, RPL28, RPS19, RPS5, RPS9, RRAS, RSPH6A, RTN2, RYR1, SAE1, SAMD4B, SAPCD1, SARS2, SLC27A5, SNRNP70, UBA2, URI1

Column: 41598_2024_70235_MOESM1_ESM.pdf-443-SBSPON
Genes (24): MTCL2, SCAF1, SCGB1C1, SELENOV, SELENOW, SHANK1, SHCBP1, SHISA7, SHKBP1, SIGLEC10, SIGLEC5, SIPA1L3, SIRT2, SIX5, SLC22A12, SLC34A1, SMG9, SNAPIN, SNRNP70, SNRPA, SNRPD2, SPHK2, SPIB, SPINT2

Column: 41598_2024_70235_MOESM1_ESM.pdf-444-SPTN4
Genes (24): SARS2, SAXO5, SERTAD3, STRN4, SULT2A1, SYMPK, SYNE4, SYT5, TARM1, TBCB, TDRD12, TEAD2, TGFB1, THAP8, TIGD1, TIMM50, TMC4, TMEM143, TMEM147, TMEM160, TMEM207, TMEM217, TMEM238, TRIM28

Column: 41598_2024_70235_MOESM1_ESM.pdf-445-TNNT1
Genes (23): ADAMTS13, AXL, PLAUR, TOMM40, TRAPPC6A, TRPM4, TSEN34, TSHZ3, TSKS, TTYH1, TYROBP, U2AF1L4, U2AF2, UBA2, UBE2M, UBE2S, UPK1A, UQCRFS1, URI1, USF2, VASP, VN1R4, VSIG10L

Column: 41598_2024_70235_MOESM1_ESM.pdf-446-WDR46
Genes (35): WDR87, WTIP, XRCC1, YIF1B, ZAN, ZBTB32, ZBTB45, ZC3H4, ZFP36, ZFP62, ZFP82, ZNF112, ZNF132, ZNF134, ZNF135, ZNF175, ZNF180, ZNF208, ZNF211, ZNF227, ZNF229, ZNF256, ZNF260, ZNF283, ZNF296, ZNF304, ZNF324, ZNF329, ZNF331, ZNF347, ZNF350, ZNF382, ZNF383, ZNF397, ZNF780B

Column: 41598_2024_70235_MOESM1_ESM.pdf-447-ZNF404
Genes (38): ZNF282, ZNF415, ZNF416, ZNF418, ZNF419, ZNF420, ZNF428, ZNF446, ZNF470, ZNF473, ZNF507, ZNF524, ZNF530, ZNF536, ZNF544, ZNF546, ZNF548, ZNF549, ZNF550, ZNF551, ZNF565, ZNF566, ZNF570, ZNF574, ZNF575, ZNF576, ZNF579, ZNF581, ZNF583, ZNF584, ZNF586, ZNF599, ZNF613, ZNF628, ZNF649, ZNF671, ZNF677, ZNF684

Column: 41598_2024_70235_MOESM1_ESM.pdf-448-ZNF772
Genes (28): ZNF112, ZNF114, ZNF134, ZNF135, ZNF14, ZNF146, ZNF154, ZNF157, ZNF17, ZNF175, ZNF181, ZNF211, ZNF227, ZNF229, ZNF233, ZNF234, ZNF256, ZNF776, ZNF784, ZNF787, ZNF790, ZNF792, ZNF805, ZNF814, ZNF835, ZNF850, ZNF865, ZNF875

Column: 41598_2024_70235_MOESM1_ESM.pdf-449-ZNF256
Genes (20): ZNF256, ZNF264, ZNF274, ZNF283, ZNF30, ZNF304, ZNF345, ZNF362, ZNF383, ZNF41, ZNF418, ZNF420, ZNF428, ZNF444, ZNF446, ZNF45, ZNF470, ZNF473, ZNF507, ZNF524

Column: 41598_2024_70235_MOESM1_ESM.pdf-450-ZNF526
Genes (26): ZNF527, ZNF530, ZNF536, ZNF543, ZNF547, ZNF548, ZNF550, ZNF551, ZNF559, ZNF567, ZNF568, ZNF569, ZNF570, ZNF573, ZNF574, ZNF576, ZNF579, ZNF580, ZNF582, ZNF584, ZNF585A, ZNF606, ZNF615, ZNF628, ZNF665, ZNF667

Column: 41598_2024_70235_MOESM1_ESM.pdf-451-ZNF667
Genes (21): ABI1, ACBD5, APBB1IP, ZNF667, ZNF677, ZNF71, ZNF772, ZNF784, ZNF79, ZNF805, ZNF814, ZNF829, ZNF835, ZNF845, ZNF850, ZNF865, ZNF875, ZNF883, ZNF90, ZSCAN22, ZSWIM9

Column: 41598_2024_70235_MOESM1_ESM.pdf-452-ACBD7
Genes (24): AKR1E2, ANKRD16, ANKRD26, ARGFX, ARHGAP12, ARHGAP21, ARL5B, ARMC3, ASB13, BAMBI, BEND7, BMI1, C1QL3, CACNB2, CAMK1D, CCDC3, CCDC7, CCNY, CDKL3, CDNF, EFCC1, GPRASP3, MLLT10, NET1

Column: 41598_2024_70235_MOESM1_ESM.pdf-453-C10ORF67
Genes (22): COMMD3, CREM, CUBN, CUL2, DCLRE1C, DHTKD1, DIP2C, DNAJC1, ECHDC3, ENKUR, EPC1, FAM107B, FAM171A1, FASTKD1, FBH1, FCSK, FHIT, FRMD4A, MINDY3, PDSS1, PFKFB3, TASOR2

Column: 41598_2024_70235_MOESM1_ESM.pdf-454-FZD8
Genes (20): GALNT7, GDI2, GPR158, GTPBP4, HACD1, HHATL, HSPA14, IDI1, IKZF3, ITGB1, JCAD, KANSL3, KIAA1217, KIF5B, KIN, KLF6, L3MBTL3, LARP4B, MASTL, MCM3AP

Column: 41598_2024_70235_MOESM1_ESM.pdf-455-LRC4C
Genes (16): LY75, MCM10, MCTS1, MET, MINDY3, MKX, MLLT10, MMEL1, MPP7, MRC1, MSRB2, MTPAP, NEBL, NET1, NLRP14, NMT2

Column: 41598_2024_70235_MOESM1_ESM.pdf-459-PEX13
Genes (22): ADARB2, ARHGAP21, KIAA1217, PFKP, PHYH, PLXDC2, POU2F3, PREP, PRPF18, PTER, PTF1A, RAB18, RBM17, RPP38, RSPH9, RSU1, SEC61A2, SELENOO, SEPHS1, SPAG6, STAM, UPF2

Column: 41598_2024_70235_MOESM1_ESM.pdf-460-SUV39H2
Genes (27): AACS, ABCB9, ACACB, ADORA2A, EIF4ENIF1, PRKAB1, SVIL, SZT2, TAF3, THNSL1, TIGD1, TMEM236, TRANK1, TRDMT1, TSC2, UCN3, UPF2, USP31, USP6NL, VIM, WAC, WDR37, YWHAH, YWHAZ, ZEB1, ZMYND11, ZNF438

Column: 41598_2024_70235_MOESM1_ESM.pdf-461-ACACB
Genes (25): ACACB, ACAD10, ACADS, ADAM33, ADGRD1, AIFM3, AKAP5, ALDH2, ALKBH2, ANAPC5, ANAPC7, ANHX, ANKLE2, ANKRD13A, AP1B1, ARL6IP4, ARPC3, ARVCF, ASCC2, ASPHD2, ATM, ATP2A2, ATP6V0A2, ATXN2, GRK3

Column: 41598_2024_70235_MOESM1_ESM.pdf-462-ATXN2
Genes (23): ATXN2, B3GNT4, BARHL1, BCL7A, BCR, BICDL1, BRAP, BRI3BP, CABIN1, CABP7, CCDC117, CCDC157, CCDC62, CCDC74B, CCDC92, CD19, CDC25C, CDC42, ERC2, KCTD10, MTRFR, SPRING1, UPB1

Column: 41598_2024_70235_MOESM1_ESM.pdf-463-CDC45
Genes (17): CDC45, CDK2AP1, CFAP251, CHEK2, CHFR, CIT, CLIP1, CLTCL1, CNOT3, COMT, COQ5, CORO1C, CRK, CRKL, ORAI1, SLC7A4, TESC

Column: 41598_2024_70235_MOESM1_ESM.pdf-464-SLC7A4
Genes (22): COX6A1, CUX2, DDT, DDX28, DDX51, DDX54, DDX55, DENR, DEPDC5, DGCR2, DGCR6, DGCR6L, DGCR8, DHX37, DIABLO, DRG1, DTX1, DYNLL1, EIF2B1, POLE, SLC7A4, SPECC1L

Column: 41598_2024_70235_MOESM1_ESM.pdf-465-EIF4ENIF1
Genes (18): EIF4ENIF1, EMID1, EP400, ERP29, ESS2, EWSR1, EXO5, FADS6, FBLIM1, FBRSL1, FBXO21, FBXW8, FICD, FOXN4, FZD10, GAS2L1, GATC, GCN1

Column: 41598_2024_70235_MOESM1_ESM.pdf-466-GELS
Genes (21): GGT1, GIT2, GK2, GLT1D1, GNAZ, GNB1, GNB1L, GOLGA3, GPN3, GRK3, GSTT1, GTF2H3, GUCD1, HCAR2, HECTD4, HIC2, HIRA, HNF1A, HPD, HPS4, SLC2A11

Column: 41598_2024_70235_MOESM1_ESM.pdf-467-HPS4
Genes (24): HPS4, HSCB, HVCN1, IFT81, IGSF9B, ISCU, KDM2B, KLHL22, KMT5A, KNTC1, KREMEN1, LDLR, LIF, LIMK2, LRRC74B, LTBP1, LY6G6C, LY75, LZTR1, MAPK1, MAPKAPK5, MED13L, MVK, PTPRC

Column: 41598_2024_70235_MOESM1_ESM.pdf-468-MED13L
Genes (19): MED15, MIF, MLEC, MLXIP, MMAB, MMP17, MN1, MORC2, MPHOSPH9, MTFP1, MTMR3, MTRFR, MVK, MYO18B, MZT2B, NAA25, NCOR2, NF2, SLC8B1

Column: 41598_2024_70235_MOESM1_ESM.pdf-473-PGAM5
Genes (24): PGAM5, PI4KA, PISD, PITPNB, PITPNM2, PKP4, PLA2G1B, PLBD2, PLCD1, PLCE1, POLE, POP5, PPIL2, PPM1B, PPM1F, PPP1CC, PPTC7, PRAME, PRODH, PRR14L, PSMD9, PTPN11, PUM3, PUS1

Column: 41598_2024_70235_MOESM1_ESM.pdf-474-PXMP2
Genes (21): RAB35, RAB36, RALGDS, RAN, RASL10A, RFC5, RGL1, RHBDD3, RHOF, RILPL1, RIMBP3, RITA1, RNF10, RNF215, RNF34, RNFT2, RPL21, RPL6, RPLP0, RPS8, UQCR10

Column: 41598_2024_70235_MOESM1_ESM.pdf-475-RSPH14
Genes (20): RSRC2, RTN4R, SAPCD1, SART3, SBNO1, SCFD1, SCN10A, SCRIB, SDS, SDSL, SEC14L2, SELENOM, SEPTIN5, SETD1B, SF3A1, SFSWAP, SH2B3, SLC15A4, SLC26A11, SLC35E4

Column: 41598_2024_70235_MOESM1_ESM.pdf-476-SIR4
Genes (25): SCARF2, SLC12A3, SLC15A4, SLC7A4, SLC8B1, SMPD4, SMTN, SNAP29, SNRNP35, SNRPD3, SPECC1L, SPPL3, SRRD, SRRM4, SRSF9, SSH1, STX2, SUDS3, SVOP, SYMPK, TAOK3, TBC1D10A, TBX3, TCHP, TMEM132C

Column: 41598_2024_70235_MOESM1_ESM.pdf-477-TCHP
Genes (18): GTF2H3, TCN2, TCTN1, TESC, TEX11, TFIP11, TGFA, THAP4, THAP7, THOC5, TM6SF2, TMED2, TMEM116, TMEM120B, TMEM35B, TMEM63A, TOP3B, TPCN1

Column: 41598_2024_70235_MOESM1_ESM.pdf-478-TPST2
Genes (18): TPST2, TRAFD1, TRIAP1, TRMT2A, TRPV4, TSSK1B, TSSK2, TTC28, TUBA3C, TUBAL3, TXNRD2, UBC, UBE3B, UFD1, ULK1, UNC119B, UNG, VPS29

Column: 41598_2024_70235_MOESM1_ESM.pdf-479-VPS29
Genes (25): VPS29, VPS33A, VPS37B, VSIG10, WIPF3, WSB2, XBP1, YDJC, YPEL1, YWHAZ, ZCCHC8, ZDHHC8, ZFP2, ZMAT5, ZNF10, ZNF208, ZNF26, ZNF268, ZNF280A, ZNF280B, ZNF444, ZNF605, ZNF664, ZNF74, ZNF891

Column: 41598_2024_70235_MOESM1_ESM.pdf-480-ZNF79
Genes (25): ADIPOR1, ADORA1, ADSS2, AHCTF1, AKAP5, AKT3, ARL8A, ASCL5, ASPM, B3GALT2, BECN2, BPNT1, BRINP3, BROX, CA5A, CAMSAP2, CAPN2, CDC42BPA, CDR2L, HCCS, MFF, RNPEP, TP53BP2, ZNF84, ZNRF3

Column: 41598_2024_70235_MOESM1_ESM.pdf-481-CEP170
Genes (25): AHCTF1, CATSPERE, CEP170, CFH, CHML, CNIH4, CNST, COQ8A, COX20, CRB1, CSRP1, CYB5R1, CYP7A1, DDX59, DEGS1, DENND1B, DESI2, DNAH14, DUSP10, ELF3, ENAH, EPRS1, ESRRG, EXO1, TMEM63A

Column: 41598_2024_70235_MOESM1_ESM.pdf-482-EXO1
Genes (23): FAM177B, FBXO28, FH, FMN2, GLRX2, GPATCH2, GREM2, H3-3A, HHIPL2, HLX, HMMR, HNRNPU, IARS2, INAVA, INHBE, IPO9, ITPKB, KCNT2, KCTD3, KDM5B, KIF14, KIF26B, KLHL12

Column: 41598_2024_70235_MOESM1_ESM.pdf-483-KLHL11
Genes (22): CDC42BPA, CYB5R1, KMO, LAD1, LAMP2, LBR, LGR6, LHX9, LIN9, LMOD1, LYPLAL1, MARK1, MARS2, MIA3, MTARC1, MTARC2, MYBPH, NAV1, NEK7, NHSL1, PPFIA4, PPP1R12B

Column: 41598_2024_70235_MOESM1_ESM.pdf-487-PTN7
Genes (28): IARS2, PHGDH, PTPRF, RAB3GAP2, RALGDS, RGS1, RGS18, RGS2, RNPEP, RO60, RPL17, RPS24, RRP15, SDCCAG8, SDE2, SDR42E1, SMYD3, SPCS3, SRP9, STK31, SUSD4, TFB2M, TGFB2, THAP4, TIMM17A, TLR5, TMEM183A, TUBA8

Column: 41598_2024_70235_MOESM1_ESM.pdf-488-TMEM183A
Genes (28): ABCA12, ABCB6, ACKR3, ACSL3, ATG16L1, CHRND, CHRNG, HTR2B, PRKAG3, RO60, SLC30A10, TMEM183A, TMEM269, TMEM63A, TMEM9, TP53BP2, TTLL5, UBE2T, UCHL5, WDR26, WDR64, ZBTB18, ZBTB41, ZC3H15, ZNF281, ZNF337, ZNF596, ZNF691

Column: 41598_2024_70235_MOESM1_ESM.pdf-489-ACSL3
Genes (26): AGAP1, AGFG1, ANKAR, ANKMY1, ANKZF1, ANO7, ARHGAP44, ARL4C, ARMC9, ARPC2, ARPC4, ASB18, ASIC4, ATG16L1, ATG4B, ATG9A, ATIC, ATP13A4, B3GNT5, B3GNT7, BARD1, BCS1L, BOK, CAB39, NPPC, SLC4A3

Column: 41598_2024_70235_MOESM1_ESM.pdf-490-CD84
Genes (20): CFAP65, CHPF, CHRNG, CNPPD1, COL1A1, COL4A3, COL4A4, COL6A3, COPS7B, COPS8, CPS1, CTDSP1, CUL3, CXCR2, CYP27A1, D2HGDH, DECR2, DGKD, DIS3L2, DNAJB2

Column: 41598_2024_70235_MOESM1_ESM.pdf-491-DNAJB2
Genes (26): DNPEP, DOCK10, DTD2, EFHD1, EIF4E2, EPHA4, ERBB4, ERFE, ESPNL, FARP2, FBXO36, FDXR, FN1, GIGYF2, GLB1L, GMPPA, GPBAR1, GPC1, GPR35, HAP1, HDAC4, HDLBP, HES6, HJURP, IGFBP2, RETREG2

Column: 41598_2024_70235_MOESM1_ESM.pdf-492-IGFBP5
Genes (25): COPS9, DTYMK, EIF4E2, IHH, IKZF2, ILKAP, ING5, INHA, IRS1, ITGA5, ITM2C, KANSL1L, KCNE4, KCTD7, LANCL1, LY6G6F, MAP2, MAP3K13, MDFIC, MFF, MLPH, MRPL44, MTERF4, MYLIP, TMBIM1

Column: 41598_2024_70235_MOESM1_ESM.pdf-495-NOTHING
Genes (19): OBSL1, OMA1, PASK, PDCD1, PDE6D, PECR, PHTF1, PID1, PLCD4, PNKD, PPP1R7, PRKAG3, PSIP1, PSMD1, PTMA, PTPRN, RAMP1, RBM44, RCN3

Column: 41598_2024_70235_MOESM1_ESM.pdf-496-RHBDD1
Genes (21): CNOT9, INPP5D, RNF25, RNPEPL1, RPE, RPL37A, RTP5, SAMD12, SCLY, SERPINE2, SETX, SGPP2, SH3BP4, SLC11A1, SLC19A3, SLC4A3, SMARCAL1, SNED1, SNORC, SP100, SP110

Column: 41598_2024_70235_MOESM1_ESM.pdf-497-SP140
Genes (19): FARSB, IFT54, SP140L, SPEG, SPHKAP, STK11IP, STK16, STK25, STK36, TEX44, THAP4, TM4SF20, TMEM198, TNS1, TRIP12, TUBA4A, UBE2F, UGT1A1, UGT1A10

Column: 41598_2024_70235_MOESM1_ESM.pdf-498-UGT1A10
Genes (26): ABRACL, ACAT2, ADAT2, ADGB, ADGRE1, ADGRG6, AFDN, AIG1, AKAP12, ARID1B, ATG3, BTBD19, DCPH1, HDLBP, UNC80, USP37, USP40, VIL1, WDFY1, WNT10A, WNT6, XIRP2, XRCC5, ZFAND2B, ZNF142, ZNF804A

Column: 41598_2024_70235_MOESM1_ESM.pdf-499-C6ORF120
Genes (25): CALM1, CCDC170, CDK18, CEP43, CITED2, CLDN20, CNKSR3, CPEB3, CPPED1, CTTNBP2, DLL1, DYNLT1, DYNLT2, EMCN, EPM2A, ERC2, ERMARD, ESR1, FAM120B, FNDC1, GBGT1, GINM1, GTF2H5, HDC, WTAP

Column: 41598_2024_70235_MOESM1_ESM.pdf-500-HEATR6
Genes (21): HMGN4, IGF2R, IL36G, KATNA1, KMT2A, LDHAL6B, LRP11, LRRC4, LRRC53, LTV1, MAGED2, MAP3K4, MAP3K7, MIEF2, MPC1, MRPL18, MTHFD1L, MTRF1L, MYCT1, NMBR, RPS6KA2

Column: 41598_2024_70235_MOESM1_ESM.pdf-503-NOTHING
Genes (14): NUP43, OR52M1, PAAF1, PAPPA2, PCMT1, PDCD2, PDE10A, PEX3, PHF10, PLEKHG1, PLG, PPIL4, PPP1R14C, PRKN

Column: 41598_2024_70235_MOESM1_ESM.pdf-504-PRKN
Genes (27): MTRF1L, PRR18, PSMB1, QKI, RAB32, RBFA, REXO5, RGS17, RHOQ, RLN3, RMND1, RNASET2, RSPH3, SASH1, SCAF8, SERAC1, SF3B5, SFT2D1, SHPRH, SMOC2, SOD2, ST7L, STX11, STXBP5, SYNE1, SYNJ2, TAB2

Column: 41598_2024_70235_MOESM1_ESM.pdf-505-TAB2
Genes (22): ACAT2, TAB2, TAGAP, TBP, TFB1M, THBS2, TIAM2, TMEM181, TMEM242, TMEM37, TULP4, UNC80, UST, UTRN, VIP, VTA1, WDR27, WT1, WTAP, ZBTB2, ZC3H12D, ZDHHC14

Column: 41598_2024_70235_MOESM1_ESM.pdf-506-ZEB2
Genes (26): ACTR1B, AFF3, ANAPC1, ANKRD23, ANKRD39, ARID5A, BCL2L11, BMS1, CC2D2B, CCDC138, CCDC40, CEP126, CHRNB3, CHST10, CIAO1, CKAP2L, CNNM3, CNNM4, CNOT11, ECRG4, NCAPH, ZEB2, ZNF146, ZNF286A, ZNF383, ZNF804A

Column: 41598_2024_70235_MOESM1_ESM.pdf-507-CNOT11
Genes (28): COA5, COIL, COX5B, CRACDL, CREG2, CXCL11, DUS2, DUSP2, EDAR, EIF3M, ELF1, ENDOU, FAHD2A, FAM178B, FAM25A, FBLN7, FER1L5, FHL2, GCC2, GPAT2, IL18RAP, IL1A, IL1B, IL1R1, IL1R2, IL1RN, IL33R, IL36A

Column: 41598_2024_70235_MOESM1_ESM.pdf-508-INPP4A
Genes (22): INPP4A, ITPRIP, ITPRIPL1, JAK3, KANSL3, KAZN, LGMN, LIMS1, LIPT1, LONRF2, LY75, LYG2, MAP3K3, MAP4K4, MERTK, METTL25, MITD1, MRPL30, MRPS5, MRPS9, MTLN, NCK2

Column: 41598_2024_70235_MOESM1_ESM.pdf-510-NOTHING
Genes (13): MRPS5, NPAS2, NPHP1, PDCL3, POLR1B, PRKAR2B, PSD4, QSER1, RANBP2, RBP2, REV1, RIMS3, RPL31

Column: 41598_2024_70235_MOESM1_ESM.pdf-511-MRPS9
Genes (23): MED31, SEMA4C, SEPTIN10, SLC20A1, SLC5A7, SNED1, SOWAHC, SPMIP10, ST6GAL2, STARD7, SULT1C2, TBC1D8, TGFBRAP1, TMEM127, TMEM131, TMEM87B, TTL, TXNDC9, UNC50, UXS1, XYLT2, ZC3H6, ZC3H8

Column: 41598_2024_70235_MOESM1_ESM.pdf-512-ZC3H8
Genes (24): ACOT12, ACSL6, ADAM19, ADAMTS2, ADCY10, ADGRE1, ADGRE2, ADGRE5, ADGRL1, ADRA1B, ADRB2, AFF4, AGGF1, ALDH7A1, ANKDD1B, ANKHD1, ANKRA2, ANKRD34B, LVRN, PPP2R2B, ZC3H8, ZNF184, ZNF2, ZNF514

Column: 41598_2024_70235_MOESM1_ESM.pdf-513-ANKRA2
Genes (25): ADAMTS19, ADAMTS2, ANKRA2, ANKRD31, ANXA6, AP1S2, AP3B1, AP3S1, APC, ARAP3, ARF1, ARHGAP26, ARHGEF28, ARL10, ARRDC3, ARSB, ARSK, ATG12, ATOX1, ATP10B, ATP6V0E1, B4GALT7, BDP1, PHYKPL, SLC4A9

Column: 41598_2024_70235_MOESM1_ESM.pdf-514-BDP1
Genes (22): BHMT, BNIP3L, BOD1, BRD8, BTF3, BTNL9, C1QTNF2, CACNA1A, CAMK4, CAMLG, CANX, CARTPT, CAST, IBA57, MACIR, MICOS13, MRNIP, NAIP, PCARE, SHOC1, TGFBI, XTBD1

Column: 41598_2024_70235_MOESM1_ESM.pdf-515-CAST
Genes (24): CAST, CCDC112, CCDC69, CCNG1, CCNH, CCNI2, CCNJL, CD14, CD74, CDC23, CDC34, CDC42SE2, CDKL3, CDO1, CDX1, CEP120, CERT1, CETN3, CHD1, CHSY3, CLINT1, CLK4, CLTB, CPD

Column: 41598_2024_70235_MOESM1_ESM.pdf-516-CLK4
Genes (32): C1QTNF2, CERT1, CLK4, CMYA5, CNN3, CNOT8, COL23A1, COL6A5, COMMD10, COX7C, CPEB4, CREBL2, CREBRF, CSF1R, CSF2, CSNK1A1, CSNK1G3, CXXC5, CYFIP2, CYSTM1, DBN1, DCP2, DCTN4, DDX41, DDX46, DELE1, DHX34, GJA3, HSD17B4, MCC, NR2F1, RADX

Column: 41598_2024_70235_MOESM1_ESM.pdf-517-DHX57
Genes (26): CLINT1, DBN1, DIAPH1, DMXL1, DNAJC18, DND1, DNM1, DPYSL3, DRGX, DTWD2, DUS1L, DYNC1H1, ECPAS, EDIL3, EFCAB9, EFNA5, EGR1, ENC1, EPB41L1, EPB41L4A, EPHX2, EQTN, ERAP1, ERGIC1, ETF1, ETHE1

Column: 41598_2024_70235_MOESM1_ESM.pdf-518-FAM170A
Genes (19): ARB2A, BRIP1, FAAH2, FAF2, FAM114A2, FAM120C, FAM13B, FAM169A, FAM174A, FAM193B, FAM53C, FAT2, FAXDC2, FBLL1, FBLN2, FBN2, FBXL17, FBXO38, FBXW11

Column: 41598_2024_70235_MOESM1_ESM.pdf-519-FBXL17
Genes (20): FAXDC2, FBXO38, FBXW11, FCHO2, FEM1C, FER, FGF1, FGFR4, FNDC9, FNIP1, FTMT, G3BP1, GALNT10, GDF9, GEMIN5, GFM2, GFPT2, GFRA3, GIN1, NR3C1

Column: 41598_2024_70235_MOESM1_ESM.pdf-520-TENT2
Genes (25): GALNT10, GLRX, GM2A, GNB1, GNPDA1, GOSR1, GPR26, GPX3, GRAMD2B, GRIN1, GRK6, GRPEL2, GTF2H2, HAPLN1, HARS1, HARS2, HDAC3, HEXB, HIGD2A, HINT1, HMGXB3, HMMR, HNRNPAB, HTT, MACROH2A1

Column: 41598_2024_70235_MOESM1_ESM.pdf-521-HNRNPAB
Genes (20): CSNK1A1, CSNK1G3, F11R, HK3, HNRNPAB, HNRNPH1, HS3ST6, HSPA4, HSPA9, IBA57, IFT52, IK, IL12B, IRF1, ISOC1, ITK, JADE2, JAKMIP2, JMJD4, JMY

Column: 41598_2024_70235_MOESM1_ESM.pdf-522-KCNN2
Genes (25): BLTP1, C5orf15, CKMT2, DELE1, GUK1, KDM3B, KIAA0825, KIAA1191, KIF20A, KIF3A, KLHL3, KPTN, LARP1, LARS1, LEAP2, LILRA6, LIPM, LMAN2, LNPEP, LOX, LRCH1, LRRC8A, LSM11, LTC4S, WWC1

Column: 41598_2024_70235_MOESM1_ESM.pdf-523-LTC4S
Genes (23): MACIR, MACROH2A1, MAML1, MAN2A1, MAP1B, MAPK9, MARCHF3, MARVELD2, MAT2B, MATR3, MBLAC2, MCC, MCCC2, MCTP1, MCUR1, MED7, MEF2C, MEGF8, MFAP3, MGAT1, MXD3, NR3C2, SLC67A2

Column: 41598_2024_70235_MOESM1_ESM.pdf-524-MPIP3
Genes (19): MRNIP, MRPL15, MRPL55, MRPS27, MSH3, MTX3, MXD3, MYLK3, N4BP3, NDFIP1, NDST1, NDUFA2, NFIC, NHP2, NIPAL4, NLRP3, NMUR2, NOP16, PCSK1

Column: 41598_2024_70235_MOESM1_ESM.pdf-531-NOTHING
Genes (14): NPM1, NR3C1, NREP, NRG2, NSA2, NSD1, NTRK3, NUDCD2, OBSCN, OCLN, OTUD7B, P4HA2, SLC25A15, SLC34A1

Column: 41598_2024_70235_MOESM1_ESM.pdf-532-P4HA2
Genes (16): PAIP2, PAM, PANK3, PAPOLA, PCBD2, PCDHA1, PCDHAC2, PCDHB1, PCDHB14, PCDHB15, PCDHB4, PCDHB7, PCDHGB5, PCDHGB6, PCDHGC5, PDCD1

Column: 41598_2024_70235_MOESM1_ESM.pdf-533-PCDH1
Genes (24): PCDH18, PCDHAC2, PCDHB15, PCDHB2, PCDHB4, PCDHB5, PCDHB8, PCDHGA1, PCDHGA9, PCDHGB5, PCDHGC4, PDE4A, PDE8B, PDGFRA, PDGFRB, PDLIM4, PDLIM7, PDPR, PEX3, PFDN1, PGGT1B, PGM2, PHAX, PHYKPL

Column: 41598_2024_70235_MOESM1_ESM.pdf-534-PHYKPL
Genes (24): PHYKPL, PITX1, PJA2, PKD1L3, PKD2L2, PLA2G4F, PLAC8L1, POC5, PPIC, PPIP5K2, PPP2CA, PPP2R2A, PRDM6, PRELID1, PRELID2, PROB1, PROP1, PSPN, PTCD2, PTTG1, PURA, PWWP2A, PZP, UQCRQ

Column: 41598_2024_70235_MOESM1_ESM.pdf-535-RAB24
Genes (20): ARHGAP26, MRPL22, RAB24, RACK1, RAD50, RAD54B, RAPGEF6, RASA1, RBM22, RBM27, REEP2, REEP5, RELL2, RFESD, RFX1, RGMB, RHOQ, RIOK2, RMND5B, RPL4

Column: 41598_2024_70235_MOESM1_ESM.pdf-536-RMND5B
Genes (23): HNRNPAB, MRPS27, POLR3G, RMND5B, RNF130, RNF135, RNF14, RNF187, RNF44, RPL26L1, RPL4, RPL7, RPS14, RPS27, RPS6, RSPH9, RTBDN, RUFY1, SLC12A2, SLC22A4, SLC23A1, SLC27A6, SLC35A4

Column: 41598_2024_70235_MOESM1_ESM.pdf-537-SLC35A4
Genes (25): BNIP1, GM2A, SAP30L, SAR1B, SCAMP1, SCEL, SEC24A, SEMA6A, SEPTIN8, SERGEF, SERINC5, SFXN1, SH3BP1, SH3PXD2B, SH3TC2, SHROOM1, SIL1, SIMC1, SKP1, SLC12A2, SLC22A4, SLC23A1, SLC25A46, SLC26A2, SLC36A1

Column: 41598_2024_70235_MOESM1_ESM.pdf-538-SLC35A4
Genes (22): SAP30L, SLC46A2, SLF1, SLIT3, SLU7, SMAD5, SMARCC2, SMN1, SNX15, SNX2, SNX24, SOAT2, SPATA24, SPDL1, SPOCK1, SQSTM1, SRA1, SRFBP1, SRP19, SSBP2, SSTR2, ST8SIA4

Column: 41598_2024_70235_MOESM1_ESM.pdf-539-STARD4
Genes (21): DRC5, HARS2, SOWAHA, STARD4, STC2, STEAP2, STING1, STK10, STK32A, SV2C, SYNPO, TAF9, TBC1D9B, TBCA, TCERG1, TCF7, TCOF1, TENM2, TENT2, THG1L, TICAM2

Column: 41598_2024_70235_MOESM1_ESM.pdf-540-THOC2
Genes (22): STING1, THBS4, THOC3, TICAM2, TIFAB, TIGD6, TMCO6, TMED7, TMED9, TMEM171, TMEM232, TNFAIP8, TNFRSF13C, TNIP1, TNPO1, TOP2B, TRIM36, TRIM41, TRIM7, TSLP, TSPAN17, TTC1

Column: 41598_2024_70235_MOESM1_ESM.pdf-541-TTC1
Genes (23): SKIC3, TTC1, TULP3, TYK2, UBE2B, UBLCP1, UBOX5, UBTD2, UNC5A, UQCC6, UQCRQ, UTP15, VCAN, VDAC1, WDR41, WDR55, WNT8A, WNT9A, YIPF5, YTHDC2, ZBED3, ZBED8, ZNF354A

Column: 41598_2024_70235_MOESM1_ESM.pdf-542-ZBED8
Genes (23): ABCA7, ABHD17A, ABHD17C, ACER1, ACTL9, ZBTB5, ZCCHC10, ZCCHC9, ZEB1, ZFP2, ZFP62, ZFYVE16, ZMAT2, ZNF157, ZNF266, ZNF300, ZNF346, ZNF354A, ZNF385B, ZNF496, ZNF608, ZNF709, ZNF879

Column: 41598_2024_70235_MOESM1_ESM.pdf-543-ADAT3
Genes (30): ADAMTSL5, ADCY5, ADGRE1, ADGRE2, ADGRE5, ADGRL1, AKAP5, ALKBH7, ALPK2, ANGPTL4, ANGPTL6, ANXA1, AP1M2, AP3D1, APBA3, APBB3, ARHGEF18, ARID3A, ASF1B, ATCAY, ATG4D, ATP5F1D, ATP8B3, ATPAF2, B4GALT3, BEST2, BSG, GET3, TLE5, WDR83OS

Column: 41598_2024_70235_MOESM1_ESM.pdf-544-ABTB1
Genes (23): BRD3, BRME1, BTBD17, BTBD2, C3, CACTIN, CALR, CAMSAP3, CAPS, CARM1, CBARP, CC2D1A, CD70, CDC37, CDKN2D, CDRT15L2, CERS4, CFD, CHAF1A, SAXO5, TEKTIP1, YJU2, YJU2B

Column: 41598_2024_70235_MOESM1_ESM.pdf-545-CHRNA1
Genes (25): CATSPERD, CIRBP, CLEC4G, CLPP, CNN1, CNN2, COL5A3, CRB3, CREB3L3, CTXN1, DAPK3, DAZAP1, DCAF15, DHPS, DIRAS1, DNAJB1, DNASE2, DNM2, DNMT1, DOCK6, DOHH, DOT1L, HSD11B1L, SLC44A2, TRIP10

Column: 41598_2024_70235_MOESM1_ESM.pdf-546-DOT1L
Genes (25): DNM2, DPP9, DUS3L, ECSIT, EFNA2, EIF3G, ELAVL1, ELOF1, EVI5L, FBXL12, FDX2, FEM1A, FGF1, FSD1, FSTL3, FTL, FZR1, GADD45B, GADD45GIP1, GAMT, GCDH, GET3, GIPC1, KHSRP, MLLT1

Column: 41598_2024_70235_MOESM1_ESM.pdf-547-GNA11
Genes (25): ARHGAP45, EIF5B, GNA15, GNG7, GPR108, GPX4, GTF2F1, GTPBP2, HCN2, HDGFL2, HDGFL3, HMG20B, HNRNPM, HOOK2, HSD11B1L, ICAM1, ICAM3, ICAM5, IDUA, IER2, IFITM10, IL27RA, ILF3, INIP, MTIF2

Column: 41598_2024_70235_MOESM1_ESM.pdf-548-INSR
Genes (23): AK1, CSNK1G2, IQSEC3, JUNB, KANK3, KDM4B, KEAP1, KHSRP, KLF16, KRI1, LACTBL1, LMNB2, LONP1, LSM7, LTA, LYL1, MADCAM1, MAN2B1, MAP2K7, MARCHF2, MATK, MBD3, PRKACA

Column: 41598_2024_70235_MOESM1_ESM.pdf-549-MBD3
Genes (21): AMH, MAP2K7, MBD3, MCOLN1, MED16, MEX3D, MFSD12, MICOS13, MIDN, MIER2, MISP, MISP3, MLLT1, MOB3A, MOB3C, MPND, MRI1, MRPL4, MRPS17, MUC16, TMEM259

Column: 41598_2024_70235_MOESM1_ESM.pdf-553-NOTHING
Genes (25): NOXA1, OAZ1, OC90, ODAD3, OR7D4, OSBPL9, PALM3, PARP3, PBRM1, PCSK4, PEX11G, PHC3, PIAS4, PIN1, PIP5K1C, PKN1, PLEKHJ1, PLIN3, PLPPR2, PNPLA6, POLR2D, POLR2E, PPP6R3, PRAM1, PRB1

Column: 41598_2024_70235_MOESM1_ESM.pdf-554-PRDX2
Genes (22): MRPL54, POLR2E, POLRMT, PRDX2, PRKACA, PRKCSH, PTBP1, PTPRS, PWWP3A, R3HDM4, RAB3D, RANBP3, RAVER1, REEP6, REXO1, RFX1, RFX2, RGL2, RNASEH2A, RNF126, RPL36, RPS28

Column: 41598_2024_70235_MOESM1_ESM.pdf-555-RS28
Genes (19): RXFP2, S1PR2, SAFB, SAFB2, SAMD1, SBNO2, SCAMP4, SF3A2, SGTA, SH3GL1, SHD, SHFL, SIRT6, SLC22A14, SLC25A23, SLC25A41, SLC39A3, SMAD1, SMARCA4

Column: 41598_2024_70235_MOESM1_ESM.pdf-556-SMARCA4
Genes (22): SAXO5, SNAPC2, SPC24, SPPL2B, SPRN, SPTBN1, STAP2, STK11, STX10, STXBP2, SWSAP1, SYCE2, TCF3, TECR, THOP1, THSD8, TICAM1, TIGD1, TIMM13, TIMM29, TIMM44, XAB2

Column: 41598_2024_70235_MOESM1_ESM.pdf-557-TIMM13
Genes (25): TIMM13, TIMM44, TIPE1, TLE2, TLE5, TMED1, TMEM182, TMEM205, TMPRSS9, TMTC1, TNFSF14, TNPO2, TPGS1, TRAPPC5, TRIO, TRIR, TRMT1, TYK2, UBL5, UBXN6, UHRF1, UQCR11, VAV1, VGF, VMAC

Column: 41598_2024_70235_MOESM1_ESM.pdf-558-VMAC
Genes (26): WDR18, WDR83, XAB2, YIPF2, YJU2, YJU2B, ZBTB7A, ZFR2, ZNF136, ZNF14, ZNF177, ZNF26, ZNF266, ZNF333, ZNF358, ZNF414, ZNF426, ZNF554, ZNF555, ZNF559, ZNF564, ZNF627, ZNF653, ZNF699, ZNF709, ZNF846

Column: 41598_2024_70235_MOESM1_ESM.pdf-559-ZNF266
Genes (13): ZNF317, ZNF333, ZNF358, ZNF414, ZNF555, ZNF556, ZNF559, ZNF564, ZNF699, ZNF709, ZNF77, ZNF791, ZNF829

Column: 41598_2024_70235_MOESM1_ESM.pdf-560-ZNF844
Genes (27): AADAC, ABHD14A, ABHD5, ABHD6, ABR, ABTB1, ACAD9, ACAT1, ACKR2, ACKR4, ACVR2B, ACY1, ADAM20, ADAMTS9, ADPRH, ADRA1A, ALDH1L1, ALS2CL, AMIGO3, AMOTL2, APEH, FBLN5, SH3BP5, SLC33A1, TJP3, ZNF844, ZSWIM4

Column: 41598_2024_70235_MOESM1_ESM.pdf-561-AMOTL2
Genes (25): ACTR8, AMOTL2, AMT, ANAPC13, ANKH, ANKRD28, ANKUB1, ANO10, AOC1, AP3D1, APEH, APPL1, ARF4, ARHGAP24, ARHGEF26, ARHGEF3, ARHGEF38, ARIH2, ARL6IP5, ARL8B, ARMC3, ARMC8, ARPC4, ARPP21, RAD54L2

Column: 41598_2024_70235_MOESM1_ESM.pdf-562-ASTE1
Genes (24): ACVR2B, ATG7, ATP1B3, ATP2B2, ATP2C1, ATR, ATRIP, ATXN7, AZI2, B3GNT5, BAP1, BHLHE40, BNC2, BRK1, BRPF1, BTD, C1QTNF4, CACNA2D2, CACNA2D3, CFAP20DC, CYB561D2, DIPK2A, GLB1, SAMTOR

Column: 41598_2024_70235_MOESM1_ESM.pdf-563-CA5A
Genes (23): CACNA1D, CACNA2D2, CAMK1, CAMK2A, CAMP, CAND2, CAPN7, CCDC12, CCDC174, CCDC51, CCDC66, CCDC71, CCDC93, CCR1, CCR8, CCRL2, CD1D, CDC25A, CDCP1, CDKL1, CDV3, CELSR3, CPD

Column: 41598_2024_70235_MOESM1_ESM.pdf-564-CEP15
Genes (29): CEP63, CEP70, CFAP100, CFAP20DC, CHL1, CHST1, CHST2, CIDEC, CISH, CLASP1, CLASP2, CLCA2, CLEC4E, CLSTN2, CMC1, CMTM6, CMTM7, CMTM8, CNBD2, CNBP, CNOT10, CNTN3, CNTN4, CNTN6, COL4A4, COL6A5, COMMD2, COPB2, COPG1

Column: 41598_2024_70235_MOESM1_ESM.pdf-565-COQ2
Genes (25): CFAP100, CLSTN2, CMC1, CP, CRBN, CRELD1, CRTAP, CSPG5, CSRNP1, CTDSPL, CTNNB1, CUL9, CXCR6, CYB561D2, CYRIA, DAG1, DALRD3, DBR1, DCAF1, DCP1A, DENND6A, DHX30, DHX36, DHX58, DYNC1LI1

Column: 41598_2024_70235_MOESM1_ESM.pdf-566-DHX58
Genes (28): APPL1, DIPK2A, DLEC1, DMTN, DNAH1, DNAJC13, DOCK3, DPH3, DUSP7, DYNC1LI1, DZIP1L, EAF1, EDEM1, EFHB, EFR3A, EGF, EHF, EIF1B, EIF2A, ELP6, EMC3, ENTPD3, EPHB1, EPM2AIP1, ERC2, ERICH6, ESYT3, EXOG

Column: 41598_2024_70235_MOESM1_ESM.pdf-567-EXOG
Genes (20): DIPK1C, EXOG, EXOSC7, F2R, FAIM, FAM107A, FAM221B, FAM25A, FAM3D, FANCD2, FBXL2, FGD5, FHIT, FLNB, FOXL2, FOXP1, INKA2, PFKFB4, PHETA2, TASOR

Column: 41598_2024_70235_MOESM1_ESM.pdf-568-FOXP1
Genes (27): AMT, FRMD4B, FXYD4, FYCO1, GADL1, GALNT7, GATA2, GHRL, GHSR, GLT8D1, GLYCTK, GMPPB, GNAI1, GNAI2, GNB4, GNL3, GOLGA4, GORASP1, GPD1L, GPR171, GPR27, GPR62, GPX1, GRK7, GRM2, GYG1, POFUT3

Column: 41598_2024_70235_MOESM1_ESM.pdf-569-GRM2
Genes (19): GMPS, GRPEL1, GYG1, H1-10, HACL1, HDAC11, HDAC4, HEMK1, HIGD1A, HLTF, HPS3, HRH1, HYAL2, HYAL3, IFRD2, IL17RC, IL17RD, MST1, NCKAP1L

Column: 41598_2024_70235_MOESM1_ESM.pdf-570-IL17RC
Genes (22): DRC11, IL17RD, IMPDH2, INKA1, IP6K1, IP6K2, IQSEC1, IRAK2, ISY1, ITIH4, ITPR1, JAGN1, KAT2B, KBTBD8, KCNMB3, KCTD6, KDM1B, KIAA1143, KIAA1586, KIF15, KIF9, NKIRAS1

Column: 41598_2024_70235_MOESM1_ESM.pdf-571-KLF15
Genes (25): KLF15, KLHDC8B, KLHL13, KLHL18, LAMB2, LARS2, LIMD1, LIPG, LMCD1, LMNA, LRIG1, LRRFIP2, LRRN1, LRTM1, LSM3, LY75, LZTFL1, MAGI1, MANF, MAP4, MARK2, MBD4, MBNL1, PRKCD, TRIM71

Column: 41598_2024_70235_MOESM1_ESM.pdf-572-MBNL1
Genes (17): CCDC51, MCM2, MED12L, METTL6, MITF, MLH1, MME, MOBP, MON1A, MRAS, MRPL3, MRPS25, MSL2, MST1, MST1R, MTMR14, NR3C2

Column: 41598_2024_70235_MOESM1_ESM.pdf-581-NOTHING
Genes (6): NPHP3, NPRL2, NR1D2, NR2C1, NR2C2, NT5DC2

Column: 41598_2024_70235_MOESM1_ESM.pdf-582-NUDT16
Genes (11): NUDT16, NUP210, OGG1, OR11H6, OSBPL10, OXSM, OXSR1, P2RY1, P2RY12, P2RY14, P4HTM

Column: 41598_2024_70235_MOESM1_ESM.pdf-583-PBRM1
Genes (20): DHX58, PBRM1, PCBP4, PCCB, PCDH11X, PDCD6IP, PDE12, PEX3, PFKFB4, PFN2, PHF7, PIGR, PIK3CB, PIK3R4, PLCD1, PLCL2, PLD3, PLEKHA7, PLOD2, PLSCR5

Column: 41598_2024_70235_MOESM1_ESM.pdf-584-PLXB1
Genes (26): NUP210, PDZRN3, PLXNA1, PLXNB1, POC1A, PODXL2, POMGNT2, PP2D1, PPARG, PPM1M, PPP2R3A, PPP4R2, PRAME, PRAP1, PRKAR2A, PRKCD, PROP1, PRR23A, PRRT3, PSMD6, PTH1R, PTPRG, PXK, QARS1, QRICH1, UQCRC1

Column: 41598_2024_70235_MOESM1_ESM.pdf-585-QRICH1
Genes (22): QRICH1, RAB43, RAB5A, RAB7A, RAD18, RAD54L2, RAF1, RAP2B, RASA2, RASSF1, RBM15B, RBM5, RBM6, RBMS3, RBSN, RFT1, RFTN1, RGS17, RGS7, RHOA, RNF7, RPL10

Column: 41598_2024_70235_MOESM1_ESM.pdf-586-RPL14
Genes (25): MRPL3, MST1R, RNF123, RNF13, RNF217, RNF7, RPL15, RPL29, RPL31, RPN1, RPP14, RRP9, RUVBL1, RYBP, RYK, SACM1L, SATB1, SBSPON, SLC22A13, SLC25A26, SLC25A36, SLC25A38, SLC35G2, SLC41A3, SS18L2

Column: 41598_2024_70235_MOESM1_ESM.pdf-587-SC22C
Genes (24): EEFSEC, SCAP, SCN5A, SEC13, SEC61A1, SELENOK, SELENOT, SEMA3B, SEMA3G, SERP1, SETD2, SETD5, SETMAR, SFMBT1, SGO1, SHISA5, SHISAL2B, SHQ1, SIAH2, SIRPA, SLC25A20, SLC6A6, SLC9A9, TSEN2

Column: 41598_2024_70235_MOESM1_ESM.pdf-588-SLC25A38
Genes (19): NCKIPSD, SLC25A6, SLC33A1, SLC4A7, SLC6A6, SLMAP, SLPI, SMARCC1, SNRK, SOX14, SPCS1, SPSB4, SPTB, SRGAP3, SRPRB, STAB1, STAC, U2SURP, UQCC5

Column: 41598_2024_70235_MOESM1_ESM.pdf-589-STAG1
Genes (22): ACAA1, CLEC3B, CRIPTO, QARS1, STAG1, STIMATE, STT3B, SUCNR1, SUMF1, SUSD2, SYN2, SYNM, TADA3, TAMM41, TATDN2, TBC1D5, TCAIM, TCTA, TEDC1, TFDP2, TGFBR2, THOC7

Column: 41598_2024_70235_MOESM1_ESM.pdf-590-THOC7
Genes (21): LTF, TF, THOC7, THUMPD3, TIE1, TIGD1, TIMP4, TMCC1, TMEM117, TMEM42, TMEM43, TMF1, TMPPE, TNNC1, TOP2B, TOPBP1, TPRA1, TRAIP, TRAK1, TREX1, TRH

Column: 41598_2024_70235_MOESM1_ESM.pdf-591-TRANK1
Genes (21): RRP9, TEX264, TRNT1, TRPC1, TSC22D2, TTC21A, TTLL3, TUSC2, TWF2, UBA3, UBA5, UBA7, UBE2E1, UBE2E2, UBP1, ULK4, UQCRC1, USP19, VGLL4, VHL, VILL
